Source: Rummagene, which extracts columns of genes from supplementary tables. Genes are given as human symbols even where the study used another organism, and not in the table's order.

Genes (18): ARSK, CDH17, CHL1, COX4I1, DAD1, DNAJC8, DNMT1, IGFN1, IGK, KLHL3, KRT13, MUC1, NID2, NPNT, RAB8B, RCN3, SCPEP1, WNT7B
Column: v1.xml-Table_2-Groups

Genes (6): GC, MUC1, NID2, RCN3, TCN2, WNT7B
Column: v1.xml-Table_3-Time_point

Genes (129): ABCB10, ABCG2, ADAMDEC1, AHCY, AIDA, AK1, ALDH16A1, ANGPTL3, AP3D1, APC, BTK, CACNA2D1, CAVIN1, CAVIN2, CCN1, CD14, CD40LG, CDH13, CDH17, CHL1, COL3A1, COTL1, COX5B, CSN2, CTSA, DAD1, DIP2C, DMP1, DNAJB9, DNAJC8, DNMT1, ERICH5, ETFA, FABP6, FAM114A2, FAM20C, FERMT3, FKBP3, FNBP1L, GC, GDA, GHRL, GKN1, GLIPR2, GPLD1, GPX3, GSK3A, GTPBP1, GYG1, H1-10, HEG1, HEXB, HIKESHI, HK3, HNRNPA2B1, HNRNPC, HNRNPUL2, HPRT1, HSPA13, HTRA1, IBSP, IDH2, IGK, ITGA5, JCHAIN, KIF21B, KIF2A, KLHL3, KRT13, LGALS3, LRRFIP2, LUC7L2, LUC7L3, MAP2K1, MGAM, MYH10, NAPRT, NAPSA, NID2, NPNT, OLFM4, PDGFD, PDIA5, PFKP, PGA5, PGAM1, PGRMC2, PLCB1, PLEK, PLIN2, PSMA4, PSMD3, PTAFR, PTMA, PTPA, RAB32, RAB8B, RNASE4, RPL14, RPL5, RPRD1B, RPS10, RPS24, S100A8, S100A9, SAFB2, SCPEP1, SEC61A1, SFTPB, SIRT2, SKAP2, SNRPF, SPDL1, SRSF7, ST6GAL1, STAT1, STK10, STK26, STXBP3, SYMPK, TAF15, TCN2, TOLLIP, TOP2B, TPP1, TRA2B, TUBA4A, UBE2D3, UQCR11
Column: Table_2.xlsx-BS_HEY-vs-BS_LEY-Gene_Name

Genes (85): ABCB10, AGRN, AHNAK2, AIDA, AK1, ALDH1A3, ANP32E, ANXA11, ANXA3, ARHGEF5, ARPC2, ARRB1, ARSK, ATP5F1A, ATP5PB, BGN, BPIFA1, BPIFB3, BTK, CACNA2D1, CAVIN2, CCT8, CD3G, CD47, CD81, CFH, CFHR5, CFP, CHRAC1, COX5B, CRISPLD2, DMP1, DNAH9, DNAJC8, EBP, EIF4A1, ELANE, EML2, ENO1, FH, FNBP1L, FNDC1, GBP6, GC, GOT2, GPI, GRHPR, GSK3A, GSTM1, IGFBP4, IGFN1, KRT13, KRT9, LAMA4, LIPC, LRRFIP2, MAP3K20, MEMO1, MFGE8, MPO, MUC1, NAA15, NPNT, OLFM4, RAB25, RAB32, RAB6A, RCN3, SBSN, SCPEP1, SLC25A37, SLC6A4, SSR1, TARS1, TBC1D10C, TECR, TMED9, TOLLIP, TRIM29, UBE2H, USO1, VPS13D, WNT7B, YBX3, YWHAE
Column: Table_2.xlsx-E_HEY-vs-E_LEY-Gene_Name

Paper: PMC13660016
